Source: Rummagene, which extracts columns of genes from supplementary tables. Genes are given as human symbols even where the study used another organism, and not in the table's order.

Genes (2088): NGF OR10G4 THBS1 TXNRD3 FAM107B C7orf33 TICAM1 PLEKHH2 SHANK2 PPP6R2 CCDC68 TOR3A KIAA2012 ST6GALNAC1 PER1 PKP3 CCND2 SLC16A12 CPLX2 MCAM PGBD1 ZSCAN23 IGSF23 TF FZD8 ADAM32 CRISP1 DDC RRAGC FBXO11 ADAM19 PPIA HOXD11 BCAR1 NPBWR2 STK32C TMEM45B ACTC1 STK33 CTNNA1 PTPN14 CHST12 RFPL3 FCGBP KRTAP5-4 ARL6IP1 TRPM8 NOSTRIN PLCH1 CGNL1 IDO2 VPS37C TEX29 PPIC DRD4 LHX1 ATF3 TAMALIN RNF19A ATAD5 HOXD1 MATCAP1 CLK4 SCN9A ESRRG OR51G2 SLC11A2 ARPC1B SEPHS1 IGFBP7 CEP85L TACR3 KDELR1 SPON1 LUC7L2 RASGEF1C ADCK2 ZNF428 DDIT4 ERGIC2 AKR1C4 ILF2 ZNF709 ANKIB1 CD4 SAPCD1 NR0B2 PPP1R26 TUBB1 SMU1 PANX3 SHROOM1 SNTB1 KCNK9 ELF5 HBM CUL2 RHPN2 ADAMTSL3 ZNF229 BHLHE40 SPSB4 OR8B8 TGM3 FAAP20 NPS SLC28A2 KLHDC7B PCDHB3 RAB19 ARHGEF17 ATP13A5 ELL2 NKX3-2 PARS2 VPREB3 LIFR PCDHB12 NKX1-1 ZCCHC2 FIGLA DENND5A THEM5 ADRA1D PGLYRP3 CHGB KDM4E TNFRSF8 LAMC1 ABCB1 FAM90A1 CORO7 TMEM101 KIAA1217 HMX2 RCL1 S1PR4 AARS1 MAK PGBDF TNRC18 EN2 FLG ZNF672 GIMAP4 ZDHHC1 IFI30 STING1 CACNG7 ENTREP2 FAM169A CSDC2 AKR1C1 DUS1L OR1N1 ERMN F13A1 FOXS1 KCNJ14 CA4 KY DDX60 ABRAXAS1 MAL2 SYS1 SACK1B KCNA6 CCK PLXNB2 STARD10 ARMC3 PRSS22 KIF27 XRRA1 NHLRC1 FZD9 PPP2R2A CILP2 NKX6-1 TNXB WWP1 PDS5B OR5L2 HYCC2 RSPO1 UQCC2 POM121 NDNF WDFY4 RHCG GP9 ZNF710 PHETA1 PIF1 SUN2 ARAP3 TMEM150C EREG ABI2 IL17REL ZNF418 FNDC1 TMEM120A SCARA5 RAI1 MDGA2 PDGFRL S100A16 CMPK2 CYP7B1 ANKRD7 NLGN2 RNF220 TLE1 MCU KCTD1 UPK1B TMEM229B SLIT2 AKNAD1 PAPSS1 ZC3H7B MAS1 TNS2 SNRPD1 BMP7 PDHA2 VASH1 HSPB1 OBP2A CUL1 C1QTNF12 CARD18 TRIL F11 OPN5 NBEA OR5D16 QDPR CUEDC1 TXNRD1 NACC2 KLHDC1 SLC25A37 PSMB2 GPR68 GAL3ST4 CAPN5 RNF26 PIK3R1 TTLL2 TSNAXIP1 BMI1 SH3BP4 SPEG LRRC72 RNF207 PMVK PJA2 DBX2 APBA1 SCN11A AGPAT4 SLC24A3 CCDC61 DUSP22 MS4A6E MED16 FANCF SNRNP48 CACNA1E SBF2 SCGB1D2 BANF2 WNT4 CLDN3 ACKR2 WDR45B TAS2R40 ATP8B4 ISM1 FSTL3 LIMS1 RAB36 NPW GABRB1 OR51I1 RAB26 CLN6 HBA1 ELK3 GPR157 DACT2 KPNA3 KCNC3 GLYATL2 C18orf63 PLLP KANK3 USP47 XTBD1 SALL3 TP73 OBP2B SIX6 CCM2 POM121L2 WDR49 MYPOP DCDC2 PXK ZC3H11A DLGAP4 SLC41A1 KANK4 COL26A1 SLC17A6 TMOD3 TRMT9B H1-6 ZNF827 IGFN1 ACTR8 LHFPL4 CRIM1 USP36 TREH FZR1 C1orf74 NES SMIM3 MYF5 MYH3 SLC5A8 HOXA7 SCRG1 OVCH2 RAB27A ZNF358 NR1H4 KRTAP20-1 USP50 KBTBD11 SYT13 MAP4K3 TBK1 SPMIP10 ZNF609 BAIAP3 HHLA2 TDRD12 MRGPRE ENO1 TM9SF2 TRMT44 ZFHX4 OR8D4 RIMS4 CEACAM16 PLA1A SACK1C LY6G5C ADH5 PIK3R5 RHO KRT20 LMX1A LMO2 ACTRT2 SPINT3 PITPNM2 ARL14EP NTN4 LDLRAD4 C1orf159 KIR3DL3 ZC3H12A POU3F3 DERA TFF1 TMEM94 HOOK1 PLEKHM2 PON3 SORBS3 ARHGAP12 NMUR2 SEMA6D THY1 ZNRF4 CFAP221 SLC17A4 HHIPL2 MARCHF4 FOXK1 H3C4 NDST1 UGT2B17 MMP27 SMARCE1 MGAT3 THUMPD1 TMEM9 DNAJB8 SERTAD2 SLC6A1 ITLN2 CHD8 RRM1 OR11A1 LAMB1 AGXT PPM1A BRD3 MORN3 EDEM1 ESRP2 LRAT DIPK1C OSR1 PARPBP C5orf47 SVIP FLRT2 BRD2 DPPA5 NANP ITCH GAST SP9 GPRC5B NECAB1 GKN1 AHSG CPLX3 KRT24 MSH6 KPTN TPP1 FHAD1 IVNS1ABP RPL37 TUT1 KLHL31 THOP1 YBX2 TEAD3 FXYD6 BRD3OS MMP20 SPOCD1 COA6 OR5AS1 C11orf87 TIMP2 NAALAD2 SERPINB5 LIN7A CCDC85A ZNF443 SMIM24 ZNF263 OR1Q1 C14orf39 SLC11A1 HOXA3 LRRC59 TPST2 KRT7 GRID2 KRTAP21-2 PELP1 FAAH WHR1 GSX1 PIK3CD STAT5B ZC2HC1A CCNJL AMZ1 TUBB2B CYP4X1 TPM4 PLD2 KLF9 TMEM266 TMC1 TJP2 HES5 CCDC8 SMPD3 ETS2 GATAD2A SLC31A1 BCAT1 KCNQ1 XKR6 FAM110C FOXE3 FGF17 PROKR2 SPDYC RCAN3 FCER1A GJA1 PHGR1 COX7B2 SERTM1 RLN3 SERPING1 GABRA4 SLC25A26 STMND1 TFPI2 GET4 PPP1R16A PNMA1 OR14C36 ATP5PO KIF6 ST8SIA3 BBS2 ADRA2C KCNK18 DHH ARAP1 CIMAP1D FAF2 OR52R1 CENPF CORIN RTKN FAM184B DPYSL5 SLC35E4 SSTR2 SLC2A14 CASQ2 SLC12A5 LHX2 C5orf58 PCDHB10 WDFY3 SLC25A44 NDFIP1 GNGT1 ZNF600 POU2AF2 CHID1 PTPRE ZNF724 DAB1 MAPK4 TNFRSF1A LHX9 NEUROD4 ZNF264 CARD11 SLC36A1 GOLGA7B EPHX4 MMP17 VEZF1 SLCO1B3 TMED2 ZNF697 ONECUT1 GALNT6 FAM241A GCNT3 ANKS6 EEF1A2 CARD10 HOXA2 CLDN25 ANKRD45 ZNF177 COL1A1 ACTA1 MYT1 FITM1 CNOT2 TRNT1 ZNF516 SNPH APOBEC3A CFAP100 CEND1 TUBA1B SMCHD1 GPRIN2 SLC1A4 TSPYL5 SEC16B SCGB1D1 LRIT1 SYNE3 MATK NLRP10 NID2 GPR4 BSND AZGP1 TIGIT HIF1AN MGST2 NRIP1 ETS1 IGSF10 MAT1A PRR23E ABI3BP ARHGAP29 TBCD FAM228A ATP8B1 ATF6 NXT1 NAA11 C8orf33 SLC10A4 TMT1B TXNDC15 EN1 LINGO3 ESRRB KCNE3 EGR2 OR6V1 FIGN SLC29A2 DRAXIN FMO2 PTPN21 DTX1 UQCRB VAMP2 PTP4A2 KRT25 REDIC1 DLG2 MBL2 GIMAP5 MRPL48 CATSPERQ MYH8 RGS3 AKR1B1 ONECUT3 CETN1 TMIGD1 PFKP MRTFB GCK GULP1 SIX3 MTNR1A MXRA8 ERC2 OR10A6 SLCO2A1 TTC23L ZBTB20 AKAP11 NDN IRF8 PRPF39 WDR19 ELFN1 MYLK3 GAL3ST1 KCNJ6 OR5H6 PACSIN1 GDF10 HELT TENT5C CSPG5 RAB27B HMGB1 GNG7 FOXG1 TNRC6B TMEM278 GRXCR1 GAS2 NT5E COMMD1 SPATA31E1 ATOX1 CABCOCO1 SPTSSA PCDHB7 RPP25 OLIG3 MAGEF1 OR51F1 ACTL7A STX7 PALM2AKAP2 SVEP1 RAB7A MECOM RHOB TSG101 TFAP2A RNF212B VENTX FASLG KLK1 TMEM252 ATOSA TERB2 SPATA16 FFAR4 INSYN1 OCA2 FAT4 NRIP2 EHBP1 TNK2 MOB3A ITGB1 FGD5 HIPK4 MRPL28 IL22RA1 WBP1L THRSP CYP8B1 RAB3D FAM181B PAX4 ALDH9A1 FRA10AC1 C11orf16 ALKAL2 ICMT MAP7 SPOPL GUCA2A TIPE3 TUSC1 HIC1 TULP2 PHACTR1 TM6SF2 ZGLP1 ZNF845 SEMA3C BCAS2 IRS2 EMILIN2 CYTL1 MT1A TREML2 PLXNA1 SMG9 ZNF653 ACTL7B ADRB1 DPYS FAM107A FUT9 APOD RALA DPPA2 ZDHHC11 SPTBN5 SLC6A7 KCNK3 SUSD1 LIN28A KRTAP5-5 FAR2 TEDC2 PRRT3 KIF24 GGT1 HOXD12 NOAZFP GPR137B KATNAL2 DHX15 IRX1 HDDC2 ASH1L IGSF21 PHAX PAX6 TBX15 C3orf22 ZNF17 MYH7B SOX5 MIA WRAP73 CYRIA WNK4 ANO8 ARHGAP24 AHDC1 STK11 LRATD1 AQP8 PRKCA CXCR5 GPR83 YTHDC2 CCDC102A FGF6 IRF6 FAM91A1 GSTA4 ADIPOR2 OR4D11 OR2A5 GPRC5C TMEM182 UCP2 LDLRAD2 LRRC26 NT5C SH3TC2 ZMIZ1 PLEKHA7 MSI1 RBFA CCND1 PSORS1C1 PHKG1 HACL2 VSIG8 UFL1 EIF1B GRB10 KDM4B PAQR5 FABP9 CPTP CELSR3 OR1K1 CYP1B1 RPS6KL1 COX16 MYOM3 DDOST PODXL2 SNRNP200 ANKRD11 GNS NKX2-4 ITPRID1 COA7 ANKDD1B GLB1L2 PCOLCE2 FGF10 APOC3 CAPN15 PRR23A CHST5 OR9Q1 GRTP1 CABP7 FAM167A CHL1 C1orf162 FAM163A TNFRSF11A NPAP1 DSCAM ADCY7 BTAF1 CBLN1 TLCD4 EHBP1L1 ZNF784 ATOH1 OTOL1 TMEM200C DBX1 MAPK8 KIF1A CNTNAP2 SIGLEC16 ZNF10 NDUFS8 CCDC102B THSD7B OR2AT4 FBXL16 TRIML1 ASCL2 RASL11B ZNF530 ALX1 MC5R GALR1 RNASEH2C LPIN1 BAHCC1 NPY GNB2 DGKD FRMD6 OR51E1 UBE2N OR10J5 SIRAL1 LRRC3B ARIH2 KDM4D RPRM MYT1L MS4A8 CRMP1 SPART EFCAB8 ZMAT2 MED11 MAPK10 UCP1 CD302 TMEM167B VSX2 SSUH2 TUBGCP6 ARRDC2 CDH8 CYP20A1 RPS23 APBB1IP HLA-G C12orf76 MUC5AC CFAP107 SLC43A3 ACTR3C DLGAP1 RNGTT PCDHB11 DISP2 CFAP96 DAB2IP PCDHB5 OR10A5 PCDHB14 OCM2 GALNT13 FJX1 PON1 SOX11 FAT1 MARCHF3 FCER1G NUP35 ANO3 HS3ST2 ZNF787 NPAS2 ADCY5 PRAG1 C11orf97 RALBP1 LMO3 YOD1 TPRX1 AKR1B15 PRRX2 OR56B1 UNC5C DDX50 SOX21 CHD7 LAMP3 NXPH4 MYSM1 NRM INTU PRDM11 LIN9 UBD PLEKHG1 ADCY3 SHTN1 CGA JTB ASPG PEAR1 CRYGN UNC5CL HECW2 MAP1B RBM44 ZBTB34 ZNF350 MCC SLC5A12 SULT4A1 KCNJ12 ABCA10 ZFP42 RAB38 SGMS1 ZNF578 TEX30 OR51T1 MAGOH ADCY2 CHST9 CHST1 UBA7 HOXB4 CHST11 ZNF479 DDX60L PTPRD OLR1 OR2T1 BIK RWDD2B FIGNL2 ZNF18 H1-4 ADORA2B SOCS6 SNTG1 ART3 NFKBIA SRD5A2 DSCC1 SCOC UBXN10 ZBTB38 GAPDHS SERPINA3 SNCAIP FMNL1 GPR61 MGST3 KRT31 SESN3 PSMA6 OR2AG1 ST3GAL4 ZNF777 IRF2BPL MARCHF1 ZNF544 NEK7 GRAMD1B RAB5A KCNN1 ASPNAT ZNF324B RBM26 SUB1 ZNF512B CLEC2L P2RX1 CDC42EP2 TRH C5orf46 MDC1 ITGA8 SNX25 SLC23A2 GRIP2 DAGLA DSE SPRR2G CLU CXCL1 OR1M1 KASH5 MEST APPBP2 DUSP1 KLF1 PCDHB16 UTS2R SCNN1B MGAT4D TEX12 ADGB NANOS1 PPM1D TNR CXCL5 RPF1 FOXB1 HOXA9 WDR43 CCL27 MFAP3L SBK3 CDON MTCL1 CCDC3 ARVCF FFAR2 TMEM229A LRMDA ADHFE1 HDAC9 SLC25A16 ART1 PAG1 ZNF202 ZNF585B ZFP2 MYOZ2 NKX6-2 PYGO1 ZSCAN1 OR8B12 HLF STK17A DCTPP1 OR2L13 DNAJC5G DAPK2 RNF20 MMP7 APOB OR52N1 ZCCHC24 PRPS1L1 FBP2 EPC2 KLF12 COX20 RDH12 SDHB NPY2R MYO5C OR6K2 ERCC6 KLHL29 IL2RB OR12D3 TMEM126A HOXC11 ST14 ANXA3 OR10S1 RAG1 IFRD1 ARHGDIB TGFBR3L HLA-DOA FAM194C ZNF471 FOXF2 CNR2 PLPPR1 LRRFIP1 SPINT4 SLC25A31 SLC32A1 OR10J1 ADGRA2 KRTAP9-2 NRIP3 STK38L CFAP77 LDLRAD3 SLC7A14 ZBTB7A DNAL4 CNTN3 ARL14EPL MYO1H SOWAHA PRSS23 SYNDIG1 GNMT TEC C19orf38 LEP CNTNAP5 SLC2A2 OPRPN SPATA45 DLGAP2 RFTN2 H6PD CNIH3 OR8J3 HOXC9 ONECUT2 BRINP2 BAHD1 CHRNA5 SHC2 KRT33A BTBD3 PSMB3 DENND2B TENT4A SLC25A52 CMTM2 MORC1 FER NUDT19 CMYA5 SERINC2 SLC2A9 CEP85 TENM4 C11orf24 PI4K2B ANPEP SGMS2 MSH4 LILRB1 ZNF423 CARMIL3 VGF KMT2A CBFA2T3 CRACD SH3TC1 NCR3LG1 HECW1 SRSF12 SH2D7 KIF3A LCE1E R3HCC1L NID1 RIMS3 OR1B1 DPYSL4 CNPY1 CLRN2 OR6X1 CTSZ TMEM151A LAYN FSD1 WASF3 KCNK10 FGF14 CDHR1 TRIM56 LYZL4 KIAA0753 DCLK3 HRH3 LTC4S ZNF518B NEBL TASOR2 FOLR3 OR4B1 MINAR1 PRSS55 UBXN2A TRIB1 HOXB1 IGSF8 CNGA4 ZBTB12 OR6B1 ORAI1 C6orf47 CLEC3B ALDH1L1 GLYATL1 MT1M ABCF3 CYP11A1 PLSCR2 HYI AGT SMYD3 CDK3 IL36G TMEM45A ZFP36 TRIM29 DCANP1 TRAT1 ADAMTS8 FAM234B LCN12 SCNN1G SCN4A HOXA4 FSCN3 ALDH1A3 CELF1 PDE3A GRK3 ADRA2A CRYBB2 STK25 NPTXR ANKRD9 KLHDC8A PRKD3 DIRAS3 EIF4G3 SHANK1 FNDC4 CXCL13 DBT SLC35D3 CAPN12 CLUL1 GRK7 CFAP126 MARCHF11 OPRD1 TYR C1QL2 CALML5 CLDN15 DEFB116 GPR132 HAND1 RPS6KB2 SCAMP5 ZNF331 MALSU1 F11R PTGDR OR10C1 OR4D5 CD248 CFAP300 DSEL APOBEC3B CSPG4 TMEM263 BCAR3 ZIC5 MNS1 GJA3 FAM110B MYO5B TRIM60 CD300LB CALCB OR10K2 RBPMS2 ANKRD34B TMEM63C PPP1R14A IPO7 LSM6 SH3RF2 ZNF677 GRIN2B RAB21 ALOX12 DHRS7 MCOLN2 ZSCAN21 OR2F1 MMP25 SUCLA2 PLD6 BFAR OR52H1 SRP68 NLRC5 DLAT MICAL3 MRPS22 AMOTL2 TUB PLEKHG5 FGFBP3 EPB41L1 TXK EVX2 ACTL6B CD22 NKX2-6 PXDNL CYP1A2 ARHGEF18 MANBA GREB1L ZNF431 AGBL1 CPE DPP6 TES ETV5 TSKU TP53AIP1 EEIG1 ATAD1 CLDN11 HUS1 C19orf67 C4orf51 FBXO42 TBL1XR1 RIN3 TRIM40 M1AP COL9A3 OR1E2 ZNF114 ADCY9 RUFY1 TMED4 OR51S1 PCDHB4 SEMA5B DCBLD2 PRSS3 LOC728743 PYY LIPG MANSC1 ARHGAP20 FBXW7 CHMP7 PPFIA4 HOXD3 CYP4F22 NATD1 CPXM2 CD36 TDRD9 UGT8 CXXC5 RP1 CHD6 TERB1 FOXD3 GJC2 AADAC RAB5B MEAK7 SEMA4B GRAP2 INA LYG2 OR4D10 OR5T1 PIM3 OR51G1 CYP2B6 PDGFC CDK5R2 ST3GAL2 MB21D2 COL15A1 ODAM MSX1 MARCHF9 SMAP2 RIPOR2 ENO2 SNAPC4 EPS8 MPPED2 ROBO1 SCN2B HOXB8 GPR25 DEFA6 HMX3 OR2B11 MOGAT3 RHOH FBXL14 FAM20A RABAC1 LIMK1 KLHDC7A SEC22C NDUFA12 FZD1 CNGB3 POMGNT2 SMG8 GALNT18 TREML4 HORMAD2 MEX3D JAM3 DIXDC1 PCDH18 STOML2 CACNA1B TG CLK3 TOPAZ1 OR51M1 NEFL OR2T6 BNIP5 ACSS3 WDR41 NAPG TTLL4 XPO4 OR8B4 CCDC63 DBH SV2C CDC42EP5 LRRC37B A4GNT PAPLN DOK4 EEF2 OLIG1 GREM1 DGKI DPYSL3 PPEF2 SLC13A3 TRAM1L1 TCF23 ZNF232 ESYT3 KRTAP1-5 DNASE1 ATP5F1A CBLN4 PGCKA1 MEGF11 TUBB2A SYT2 RPS3 UNCX ZC3HAV1L OSBP2 CPLX1 PDYN RGS22 PSMD14 ARHGAP28 TECPR1 ANGPT1 ZNF385B HCAR2 CDC42EP4 BHLHA9 HOXD9 AQR DOC2A CACNG3 PCARE TMPRSS3 CSRP3 TMEM120B POFUT4 NAB1 H4C2 FAM174A P4HA3 EGFLAM RFPL2 TET3 PLXND1 NAPRT TMEM233 MKX PRSS53 KAT2A WNT6 PAQR3 GDF6 FOXE1 PLA2G4E HP1BP3 RPA2 CLVS2 NR2F2 POM121L12 HSH2D OR52B6 ZHX2 CNOT12 RALGDS CCKBR LCE3E DYNLT5 GRXCR2 FAM222A OR6M1 PRKD1 UQCC4 PPP1R35 EXOC6B CRYZL1 MYO10 LATS2 ZC3H7A NAB2 DCD PLXNA2 SORBS2 RSPH1 TAF7 STK10 FOXN3 SGPL1 DARS1 NPVF PLEKHA6 BAK1 EOMES CXCL2 PLA2G1B RADIL MAP2 MAN2A2 HERC1 ZNF570 SYPL2 NEK2 CPEB4 IRX6 HBZ TCAF1 CEP15 COXFA4 CALML3 KISS1 CD81 VAT1L TRIM15 BARHL2 NKPD1 MRPS30 OR1L1 PARD6G MIS18BP1 ELOVL5 CELSR1 TRPS1 CRABP1 ADGRG5 CARD19 MN1 BFSP2 FSTL1 ELSPBP1 OR9Q2 KRTAP3-3 TMEM161A OR5AC2 FAM81B MNDA UNC45A DNTTIP2 MNMIP1 ZNF569 ELOVL3 KLF2 FPR2 PRR5L SEMA5A EPB41L3 SLC25A2 OLFML2B FGD4 BNC1 ZBTB8B LIMD1 STAG1 SERPINB6 HS3ST1 EPHB6 KATNBL1 CCL1 TIAM1 PRICKLE2 GZF1 RALGPS2 TARBP1 LVRN ENPP1 TMEM86A GLI3 TTPA MISFA NUTF2 GJB3 SERPINB7 CCDC170 IGFBPL1 ZFPM2 JCAD GIPR ZNF804B GGACT GARIN5B LAMB2 CHRNB1 RHAG RASGRF2 ROR2 PRR9 ERVV-1 OSBPL1A NAT1 SLURP1 LSMEM2 SLC1A6 RBBP5 PPFIA2 PEAK1 KRT35 DNMBP POLR2C OR52I2 CYP2U1 SEC22A AQP11 ZNF311 PRKCH RESF1 PPP1R13B CDH11 COQ3 AKAP5 EMC3 PTPN5 IL10 ERV3-1 KRT83 DLX3 RHEB STOX2 TNS3 GAL LHFPL2 KSR1 TCP10L SLC34A3 CRISPLD2 IFT140 VPS18 MPEG1 HEYL ZNF735 LCE4A SPSB1 ZIC1 PTPRZ1 MYH9 SIPA1L2 GLIS1 ARC OR10H2 KDM4A FARS2 PRKG2 NHLRC4 ZNF549 DCUN1D1 SLC10A5 DDAH2 HOXA5 KCTD8 CERS4 RAB25 MKRN3 MICALL1 FREM2 POU3F1 SYT8 NAGA GUCY1A2 B3GNT6 HDGFL1 OR14A16 PKD2L2 NTSR2 MSL1 SPAG17 VIL1 GALNT15 MAP6D1 XIRP1 LRRN1 PHLPP2 AP5B1 HOXD8 COL17A1 DMRT3 ARHGEF10 UNC5B RBM47 TNFSF4 DSPP PGD ZNF727 CDA FYN TSSK4 GBX1 SRRM3 C1orf216 ALG10B MAGI2 MAP3K11 HIP1R FAM13A LCE3A CACNA2D2 ZSWIM2 HOXD13 HIF3A U2SURP MED26 BCAS1 BOK IQCF5 OR2A12 PRKCQ GDNF MFAP4 AKR1E2 CALHM1 NPY1R HYAL1 MRPS18A ZIC2 PPIF LY6G6F SCTR OR6C2 RTN1 XCL1 HLA-DQB1 BASP1 UTS2B RP1L1 NOBOX GBX2 NR2E1 ZER1 DDAH1 PAQR9 NUP133 ABTB3 UNC79 ANKK1 PUS7 SPACA1 ZNF713 NOS3 LSM14B SLC8B1 CDH1 IRX4 PRPH ZFAT BDKRB1 NPR3 PDZRN4 FOXR1 ZNF462 GRIK4 MMP13 RFPL4AL1 CDH6 MUC22 GPR45 RARS1 KRTAP9-9 KANK1 ZNF559 EMID1 KIAA1549L ZCCHC7 ALPK3 MAS1L MMADHC ZFAND2A NR5A1 HTR1B RTL6 ITGB6 KCNIP4 OR5AN1 RAB3IL1 TNS1 MIEF1 CFTR NACA2 NUMBL BHLHE23 PGRMC2 STUM ALX4 FFAR1 OR5A1 ID4 RASL10B GRM3 ZNF354B MRGPRX4 VSNL1 PPFIBP2 OR4D6 ALS2CL MRGPRX2 SEMG1 UCN2 CDC50B CHADL SFRP1 PLEKHA1 RNASEL RSPH9 KHDRBS2 FBXO40 IGDCC4 DLL1 AQP1 ESR1 CD1C FAM180A ITPR2 QRFP BARX2 HDAC4 IRF2BP1 FRYL HOXD10 OR5D18 DPEP1 AGPAT3 MYO7B NARS1 CA5A KIF5B FUT4 PGR NOMO1 SYT10 AMBP MIDEAS IL17RD CCNO CLBA1 ACSBG2 SP7 CNKSR3 CELF3 USPL1 NUMA1 BLOC1S1 RPL35 CAV1 SLC16A5 GNA15 EXD3 ZNF391 CLNS1A FPR1 ACKR3 FTMT LRFN1 ISOC1 MRPL16 GDF2 DCAF4L2 FRMPD1 ZNF841 KMT5A CCDC15 SCN8A LHX4 FAM3D POU2F3 PDCL ZP1 GALNT11 CLDN23 SLC4A5 HPD GCNT2 KIAA2013 MIGA2 TBXT SLC71A2 SKOR1 SYNPO2L FOXI2 IKZF2 CCDC186 NCOA2 CAPN13 TAF3 MPHOSPH9 LTBR BMF CDO1 KCNK1 NGEF ST18 ZKSCAN8 OR1L3 GK2 HTR3B TXLNB ZSCAN25 CCDC177 ACY3 RBFOX3 ZNF563 TRIM58 KCNK4 ASCL5 OR51B2 REC114 OR10AG1 ADAM2 GNG12 PRR21 IRF2 FOXQ1 PLK5 SPRYD3 RGS14 FAM53B NR4A2 GDA OTUD4 OR5AK2 EDAR FBLIM1 STAC2 HSPA1L DEUP1 G0S2 SOST ROS1 CYRIB LUZP2 OR10V1 PKD1L1 SLITRK3 NXNL1 WDTC1 MON2 PCK1 ECRG4 GALNT10 MIER2 GRPEL1 KCNJ5 DDX43 UGT2B15 LCK S100A12 TRIM26 OXGR1 EPHB3 STYK1 TRPM5 DRC1 FNBP1 SMIM14 RFPL4A SLC14A2 AEN SPAAR SYNDIG1L ITGA2 TSPAN18 RAB2A ZNF57 MMP26 OCLN IGFBP1 GREM2 SLC17A9 KCNA3 PKNOX2 IFITM3 SOD3 TNFRSF10C
Column: 10238_2023_1053_MOESM12_ESM.xlsx-PZ14_t1_vs_all_T1_b-UCSC_RefGene_Name
Caption: Supplementary file12 (XLSX 1069 KB)

Genes (1815): DENND2B SMYD3 CPLX2 ZSCAN25 ILF2 SYPL2 TRIM26 C11orf24 GAST TNFRSF8 OR10J5 IGSF23 CCDC170 CCNO SERPINB6 TNR PCDHB7 GALR1 RDH12 VASH1 ACTA1 MAP2 CATSPERQ PLD6 KHDRBS2 DPP6 HTR3B LYZL4 MMP13 MYH9 ONECUT1 ZNF232 SLC35D3 VSNL1 CHGB ABTB3 ARVCF FAM91A1 CASQ2 ZNF777 PTPN5 PPP1R13B PHACTR1 NKPD1 PGRMC2 LRIT1 TERB1 RBBP5 DUS1L HOXA7 SCRG1 TRIM15 NDST1 DOC2A PIK3CD FJX1 OR6B1 SCGB1D2 TAS2R40 FBXL14 IRF8 TIAM1 LRRC72 IGFBPL1 TMEM233 RGS3 WHR1 TMEM150C ZFP42 MORN3 KIF24 ADAM32 CMTM2 KIR3DL3 FAM241A CACNA2D2 ESYT3 NKX3-2 RAB36 SPOCD1 KLHL31 PHLPP2 RASL11B TNS3 LYG2 RASGRF2 BRD3OS SLC12A5 OR51I1 DAB2IP SLC25A52 KPTN ZKSCAN8 DNMBP BOK CPLX1 AKR1B15 HIF3A SPDYC GALNT13 KCNA3 CALHM1 BANF2 ZNF570 OR4D10 OPN5 SNRNP48 RFPL2 TUSC1 MRGPRX2 PIK3R1 NTN4 MSH4 FGD4 GPR4 IQCF5 NEFL CCDC68 ALDH1A3 PTPN14 COXFA4 DBH GSX1 ROS1 PANX3 TPP1 PUS7 MATK PLEKHA6 TMEM9 SLC2A2 ANXA3 PRKD1 EHBP1 ZNF177 APBA1 MED16 HECW2 SESN3 GSTA4 IPO7 CNTNAP5 SLC25A44 GPRC5B CRISPLD2 OR5AS1 SGMS1 ANKK1 RAB25 MIA DERA PLEKHH2 RALBP1 XCL1 EDAR INSYN1 ONECUT2 TG RALA ESRRB TRIM60 TENT5C TNFRSF10C SNTB1 KCNK3 TMEM101 TMOD3 SCOC RGS22 C19orf67 MARCHF4 FAM222A DDAH1 ZNF787 IGSF10 PRR9 MYSM1 CPE C1QL2 KCNIP4 GRAP2 MT1M MS4A6E ARPC1B ZIC5 LAMB1 ARHGEF10 KRT31 GPR25 EPHB6 PACSIN1 KCNK4 KRTAP5-5 LDLRAD2 FAM167A POU3F3 MAP4K3 NKX6-1 TEX29 SULT4A1 MGAT3 TDRD9 VGF NID2 FOXD3 MSX1 OR5L2 PITPNM2 VAMP2 AGXT DAB1 SYT8 ARL6IP1 IL17REL TARBP1 GNG12 RHCG BARX2 GNGT1 UTS2B KLF2 ENO1 DLGAP1 HES5 OR8D4 CXCL5 FOXF2 TFAP2A CYTL1 DPYSL3 PROKR2 ERGIC2 NLRP10 CBLN1 OR1K1 CFAP126 C11orf97 UNC45A OR5AN1 INA DCANP1 AQP8 FHAD1 CNPY1 NUP133 FREM2 KSR1 DARS1 COX16 TSSK4 MAP6D1 ARL14EP MKRN3 DISP2 PLK5 TRH LEP KLF1 CACNA1B PEAR1 ZNF471 UTS2R SLITRK3 TUBB2A GARIN5B OR1L1 FOXG1 PCOLCE2 FOXE3 FFAR4 ST14 FAM228A HOXD9 ZC2HC1A NRIP3 ATF6 LMO2 FRMPD1 JAM3 ZBTB38 SLC35E4 SUSD1 OR9Q2 PLEKHG5 LILRB1 SYNE3 OR2B11 HMGB1 SLC2A9 TTPA MYT1L NUP35 STK17A CDC42EP5 SPRR2G CAPN15 CFAP300 EPB41L1 USP50 RBFA CDC50B SPATA31E1 SEPHS1 GALNT15 NDNF ADRA1D MAS1 M1AP PARS2 MAGI2 OR6V1 VPREB3 TMEM278 ERV3-1 MBL2 CHD8 LRRN1 GPRIN2 SPART MYH7B CD248 DDX50 PSMD14 DSCC1 NR2E1 P2RX1 MRTFB TMEM45A PTPN21 TIPE3 CDH8 NUMA1 SLC6A1 MIGA2 FABP9 ZC3H7B TMEM263 AGPAT3 KRTAP5-4 OR5T1 AHDC1 GGACT ZNF804B SLC5A12 CSDC2 TNRC18 MED26 HLF POM121 NKX2-6 BRD3 TBK1 ESRP2 FBXL16 MANBA ACTL6B HTR1B KCTD8 OR9Q1 PHGR1 CALML5 SNRNP200 MMADHC PHAX POU2AF2 AMBP SLC7A14 OSBPL1A SVIP FAM107A C19orf38 CHID1 OLFML2B MYO10 OSBP2 TNFRSF1A RASGEF1C OR2A5 DNAJB8 NDFIP1 ZNF713 CDK5R2 TMEM266 COL9A3 PCDHB14 SCNN1G PTPRZ1 GUCA2A SH3TC1 KCNK9 LHX2 ZBTB8B UCP1 ALOX12 WDR41 EXOC6B RNF20 DGKI MC5R HIF1AN RALGDS KCNC3 OR2L13 SOX21 PRSS22 PDE3A FARS2 TMEM182 APOC3 ANO3 LRMDA ANGPT1 SOST TMEM63C SGPL1 CCDC8 HOXA3 GREB1L ADGRG5 NFKBIA KCNJ5 FFAR2 FRMD6 SLC6A7 ARHGEF18 IRX6 IRX1 LDLRAD4 WDR45B NR4A2 MARCHF1 PDYN SMIM24 FAM107B PGR C3orf22 RIMS3 OR10AG1 STAT5B CEACAM16 SPRYD3 ACSS3 PPP1R26 PSORS1C1 GNA15 ALX1 CDH1 KANK3 MRPL16 RSPH1 RHOH OR1B1 GPR132 SPMIP10 LHX4 APOB CRYZL1 GRIK4 TENM4 BLOC1S1 OR11A1 KRT83 HDAC9 CEND1 NKX6-2 CNR2 SSUH2 LHX9 PPIF COL26A1 AADAC NPR3 ACTL7B LIN28A THRSP SMAP2 TSPYL5 RNF26 ADGRA2 ZIC2 MAGOH TXNRD3 CLDN25 CFAP96 ESR1 ZNF311 CCDC15 PDS5B EVX2 CPLX3 HOXA4 THEM5 NEK7 TMEM167B KASH5 NPTXR ACTL7A ALKAL2 ZHX2 OXGR1 VSIG8 DDC BCAT1 GRIP2 DRD4 SMIM3 HDDC2 CHD6 OBP2B CRACD CYP7B1 DGKD TSKU OR4D11 CD81 S100A12 MEST SCN11A WDFY3 FOXE1 FITM1 ALS2CL FGF10 OR2AT4 SAPCD1 ITPRID1 TAF3 PLSCR2 LRATD1 ARHGAP29 SPINT3 DDX60L HELT NMUR2 CCL27 ADRA2C ASPG ZFPM2 FNDC1 SNX25 DACT2 RAG1 ZFP2 RNASEH2C TIGIT POM121L2 OTOL1 NATD1 HERC1 ZNF735 ZFHX4 WDFY4 PLXNB2 OPRD1 FAM163A NLGN2 USP36 DLL1 EOMES MYO7B ACKR3 UNC79 ATOH1 PTPRE KIF1A KRT33A PRDM11 SLC34A3 ARC MAT1A BHLHA9 NPY2R LIN7A CUL1 OR12D3 GLYATL2 P4HA3 RPS3 CRABP1 VAT1L EPHB3 ITGB1 ZC3HAV1L CAPN12 CLK3 PFKP PPP2R2A PIM3 MNS1 MGST2 KIF3A CTSZ EGFLAM LIMK1 ZNF710 BASP1 LAYN CSRP3 LRRC59 PRR23A CDH6 NPY1R TMC1 STK32C GALNT11 SMPD3 SEMA5B RNASEL MYH3 MALSU1 C1orf162 GPR45 ARAP1 AMZ1 CNTNAP2 KRTAP1-5 ARRDC2 ZFAND2A NKX1-1 TENT4A NAB1 ST3GAL4 FMO2 NRIP2 SPSB4 GET4 TECPR1 TMEM126A RADIL KCNJ6 FTMT BHLHE23 ADGB TEAD3 SLC5A8 IL22RA1 ADCY2 CFTR MARCHF11 EPHX4 CLBA1 TNFSF4 ZP1 LAMP3 TTC23L ADRB1 KCNA6 ZNF845 CD302 XRRA1 PCDHB10 NANOS1 PKNOX2 DLGAP2 KCNJ14 ZC3H11A CHST9 MICAL3 FOXQ1 FER ORAI1 CAPN5 XKR6 TREML4 NDUFA12 MRPL48 ST3GAL2 AGPAT4 SSTR2 PRKD3 OR5D16 LCE4A CYP11A1 RIMS4 DLX3 MAL2 OR1M1 NOSTRIN SCN9A GDNF HLA-DOA DPYSL4 HOXB1 PKP3 NARS1 GALNT6 PPM1A THY1 MYOM3 GNG7 ELOVL5 PARD6G TCP10L OR2T1 OR2F1 TSPAN18 RAB3IL1 OR51M1 ABCA10 BTBD3 KLHDC7A TPRX1 PRPF39 ATP8B4 CD36 SLC43A3 HOXD11 PRSS53 KDM4E ETS2 KIAA1549L RLN3 SORBS2 TMEM161A SH3RF2 KCNQ1 RNF220 SLC41A1 SACK1C PRSS55 OCA2 CDK3 ONECUT3 TRIM58 GPR68 FNDC4 TGFBR3L DHX15 SCAMP5 CLN6 STK38L TFF1 FNBP1 FBXO42 CFAP100 RAB5A ZNF264 ZNF677 NACC2 ELFN1 ARHGAP12 CCDC85A PAQR9 CHD7 APOD MAP7 FCER1A SNCAIP TMT1B MGST3 ATOSA ANO8 ADCK2 TREH CLVS2 SP7 ZSWIM2 SLC32A1 KDM4D GPR83 NPAP1 BIK MMP7 BARHL2 SH3BP4 TNXB CLUL1 TMEM86A NEUROD4 FRA10AC1 ADAMTS8 ATF3 ASPNAT ANKRD11 IFRD1 SLC1A4 FUT4 WDR49 SHANK2 ROBO1 NDN NAA11 ZNF841 UGT8 CYP8B1 DHH CNIH3 PARPBP ZNF697 KANK1 DRC1 SNRPD1 GAS2 TCF23 TRPS1 ANKIB1 QRFP DDX43 OR10V1 CNKSR3 CABP7 SYT2 ARHGAP24 PRAG1 GBX2 IGFBP7 LAMC1 SLC8B1 CXXC5 LATS2 CHADL POU3F1 ZC3H7A MEAK7 GLIS1 PHKG1 MYLK3 UGT2B15 MIEF1 DLGAP4 CFAP221 CNTN3 KLHDC7B NPS LRRFIP1 STAG1 NHLRC4 ACTC1 TMEM151A CYP1A2 ZSCAN23 MIS18BP1 ARAP3 TJP2 CPEB4 MEGF11 OR52N1 ZNF585B MGAT4D FOXB1 FOXR1 OR5D18 FZR1 AMOTL2 STUM TMIGD1 PAX4 CDC42EP4 OCM2 YTHDC2 SIRAL1 OR5H6 PCDHB16 SLCO2A1 SEMA6D BAHCC1 ZNF391 ELF5 JCAD MTNR1A MAP1B EREG MCAM ALX4 RAI1 CNOT12 ZNF354B EEF1A2 FUT9 UPK1B TSG101 HORMAD2 AQP11 SLC2A14 C7orf33 AKR1B1 GRIN2B ADIPOR2 OR14C36 NGEF PLPPR1 HS3ST2 MKX CAV1 C5orf58 MYO5B PPFIA2 HSH2D COX7B2 ZNF358 STARD10 LINGO3 SPON1 OR1L3 SDHB ZNF512B GPR61 ART1 GIMAP4 THUMPD1 FAM169A INTU MARCHF3 EPB41L3 PCDHB4 UBA7 HHIPL2 MAPK8 RFTN2 GDF2 PLLP FXYD6 C4orf51 PDZRN4 TRIM56 OR10K2 PRKCA ZBTB7A PXK PHETA1 PGD CDON OR5AC2 CDA EN1 SNPH ADAMTSL3 PON3 TLCD4 RPRM TAF7 F11 TMEM94 PPP1R14A HSPA1L MPEG1 NTSR2 TOR3A SGMS2 FAM53B LMO3 SHROOM1 IGDCC4 FAT1 RALGPS2 BNIP5 GRK7 ELOVL3 DEFA6 FAM194C MYO1H ZNF10 ZDHHC11 SP9 SHC2 MDGA2 NOS3 CLEC3B TBX15 C6orf47 ZNF350 SALL3 GRID2 SRSF12 OR6K2 TXNDC15 ZNF479 KRT20 OR4B1 GRAMD1B GNMT SMG9 PRR5L CACNG7 CDC42EP2 BAK1 NXNL1 SUB1 PCDHB11 UCP2 TES CCDC186 GRPEL1 FOXN3 RTN1 OR4D6 NR2F2 ATAD1 H1-6 DPYSL5 SNTG1 RBM44 SEC16B EPS8 ZBTB12 OLR1 TRMT44 IGFN1 LRRC37B FGD5 PRICKLE2 TNS1 SLC28A2 TM6SF2 ARMC3 LRRC3B AKAP11 DPYS SCNN1B TTLL2 OR10G4 CFAP77 DCDC2 BFAR MMP27 PLA2G4E TYR ACSBG2 FAM20A CCDC177 PTP4A2 WNT4 PTGDR HOXA9 NUDT19 HOOK1 TEX12 OR51T1 SPTSSA PTPRD CCDC3 OR8B8 S100A16 NAT1 TNS2 EFCAB8 FANCF TICAM1 MCOLN2 PKD1L1 ASH1L ENTREP2 EIF1B GUCY1A2 RPA2 TMEM120B FAAP20 DPEP1 ARHGEF17 CRYGN TBL1XR1 EN2 STAC2 C11orf16 ADCY7 MIER2 KDELR1 FAAH ADAM2 SLC16A12 CELF3 OR51G2 FAM184B PRPH SPTBN5 PRR21 HS3ST1 RAB21 MATCAP1 SLC11A2 CCDC63 BDKRB1 HOXA2 KRT35 GGT1 TGM3 USP47 CACNG3 CHRNA5 BMI1 SERPINB5 ETS1 ZNF672 TRIML1 SPATA16 ATP13A5 UNC5C IRX4 FOXI2 GNS GJA1 KISS1 MMP25 RAB27B SLC25A16 FAM110B RPP25 APOBEC3B AARS1 SLC17A6 CCNJL IFITM3 SHTN1 ACTR3C HOXD10 ZNF385B DTX1 EMILIN2 CYP1B1 DNAL4 C1orf216 PCDHB12 SACK1B RAB27A GATAD2A CXCL1 RPF1 FBXW7 ELK3 OR51S1 SEMA4B OR10S1 UCN2 RSPO1 YBX2 GJC2 APPBP2 ZMIZ1 XIRP1 FOLR3 VIL1 NID1 IFT140 PGLYRP3 CLU RNF212B RHAG SPATA45 SLC1A6 GALNT10 MPHOSPH9 CETN1 ZNF784 IL10 NPAS2 CARD19 CHMP7 DMRT3 PRSS23 PLXNA1 RAB3D BTAF1 REC114 DEFB116 AKR1C1 IGSF21 AGT STK25 RHO SLC31A1 CARMIL3 SLURP1 STYK1 MXRA8 LDLRAD3 TTLL4 HBZ CALML3 UBXN2A CDO1 SNAPC4 POM121L12 GIMAP5 SLIT2 EIF4G3 NLRC5 IRF2BP1 OLIG3 SLC10A4 ZER1 TRMT9B OR2A12 PAPLN ARIH2 KDM4B AHSG ZMAT2 ZNF263 PER1 CHL1 SEMA3C SCN4A CERS4 TOPAZ1 XPO4 MPPED2 RSPH9 SVEP1 RIPOR2 MRGPRX4 DLAT PAQR5 NPVF F13A1 NRM FBLIM1 CCDC102A HBM BFSP2 NEBL KY KCNJ12 RAB38 FOXS1 CEP15 KRTAP9-9 MUC5AC TUBB2B WNT6 LIMD1 PODXL2 FCGBP ZNF17 SOD3 SORBS3 MN1 OR1Q1 ADHFE1 SOX5 CARD18 CACNA1E DBT PLEKHA7 DIPK1C BCAR1 CYP4F22 HOXD3 GCNT3 NACA2 SERTM1 PAQR3 SOCS6 TMPRSS3 GABRA4 STMND1 GP9 SERINC2 C1orf159 NPBWR2 USPL1 OR8B12 SRRM3 MYT1 IL2RB MANSC1 OR52I2 CALCB LIMS1 H4C2 RBM47 THBS1 BAIAP3 PRKCQ C14orf39 FIGN NHLRC1 PPP1R16A BSND MRGPRE ZNF202 GLB1L2 ZNF578 GDA FAM110C DCAF4L2 DNASE1 OCLN FAM181B PRRX2 FRYL C5orf47 ZNF114 BCAS2 SPSB1 OBP2A ZBTB20 FLG H6PD TRNT1 TUBB1 TRPM8 ZBTB34 ZNF18 LRFN1 DHRS7 KCNE3 ZNF709 CELF1 HDGFL1 TXK MUC22 ATP8B1 OR10A5 TUT1 SPEG OR2T6 FAM13A DAGLA SERPING1 HOXD12 LAMB2 CTNNA1 CXCL2 NAALAD2 GRB10 HOXD13 DIRAS3 ANKDD1B RUFY1 TRAT1 DNTTIP2 CNGA4 KDM4A SLCO1B3 FZD8 SPAG17 HOXC11 LCE3A HIPK4 GCNT2 ZNF423 HBA1 EGR2 SCN2B RTL6 TM9SF2 OR52H1 GPR157 TERB2 NEK2 GBX1 TDRD12 A4GNT FGF6 BNC1 MMP17 FAM3D GAPDHS COL1A1 LY6G5C ABCF3 IGFBP1 CCKBR NRIP1 PLXNA2 OR52R1 FPR2 BCAR3 SCTR PRPS1L1 FOXK1 DDX60 OR5A1 FAM174A IRF2 TMEM229B CYRIB GREM1 OR51E1 ELSPBP1 PRKCH OR51G1 NGF MS4A8 SLC24A3 OR5AK2 NT5C ANKRD7 ADRA2A MMP26 DCLK3 HLA-G AKR1C4 ZNF544 CCDC61 PAG1 HOXD1 ASCL5 COL15A1 PON1 CRYBB2 CCDC102B SYT10 ACTR8 MORC1 MISFA ZNF600 TEC CHST5 ERC2 ZNF549 CARD11 TRIM40 ZNF331 TNFRSF11A LSM6 KLK1 OSR1 TFPI2 ANKRD34B ANPEP HMX2 SIX6 RABAC1 GULP1 CELSR1 CMYA5 EEIG1 DAPK2 AQR OR6M1 HDAC4 BCAS1 FIGNL2 SRD5A2 CBLN4 HAND1 WDR19 IDO2 KLHL29 UQCC4 FFAR1 LCN12 TACR3 ID4 MRPL28 NR1H4 ABI3BP APOBEC3A ZSCAN21 CDHR1 TMEM229A AKR1E2 LUZP2 PRR23E GJB3 TUB VSX2 PLEKHA1 SBK3 HYCC2 AGBL1 PEAK1 PRRT3 WASF3 KRTAP9-2 NT5E TRIM29 THSD7B TRPM5 SFRP1 GLI3 C11orf87 LMX1A ZIC1 SYNPO2L KIAA0753 MYOZ2 SIPA1L2 LCK CDH11 GJA3 ACTRT2 OR10H2 SLC25A2 VPS37C DCUN1D1 DPPA5 ZNF229 PPFIBP2 B3GNT6 CAPN13 LCE1E OR10J1 CCK OR8J3 GREM2 UBD PGCKA1 GDF6 RNF19A ZNF462 GRXCR1 MECOM FSTL1 BAHD1 CRMP1 TMEM252 ALDH1L1 RTKN RAB7A MFAP3L GCK LVRN UNC5CL LRRC26 HECW1 MAK FSTL3 DLG2 NKX2-4 KBTBD11 GPRC5C ODAM CYP4X1 TPM4 UBXN10 TP73 DOK4 PIK3R5 SLC10A5 ADCY5 ZCCHC7 ESRRG HPD FAR2 ENPP1 LHFPL4 CHST12 DSE ISM1 IGSF8 SLC16A5 MAPK10 KCTD1 CRIM1 CARD10 HEYL FAT4 GABRB1 ZNF727 GK2 NOBOX RFPL4AL1 PDHA2 NR5A1 TBCD CLDN11 RBFOX3 LIPG KATNAL2 STING1 ERMN SLC17A4 WRAP73 ZNF559 AP5B1 ST8SIA3 ZDHHC1 ERVV-1 POLR2C GPR137B GAL PLEKHG1 DBX2 FYN KCNN1 HRH3 GDF10 FSD1 OR2AG1 ZFAT KLF12 FBXO40 POU2F3 HOXC9 LHFPL2 PRKG2 FSCN3 NUTF2 BMP7 SIX3 MAGEF1 PDCL IRF6 HOXA5 CLDN15 ITGB6 ABCB1 SMARCE1 CGNL1 OR8B4 MOB3A VENTX LCE3E ZNF724 REDIC1 AZGP1 RARS1 KLHDC8A RP1 ZNF516 CSPG4 EXD3 SEC22C CXCL13 COL17A1 SOX11 OR56B1 AEN TRIL ARHGAP20 RASL10B CLDN23 LIFR ALPK3 KRT7 IRS2 OR14A16 PLCH1 WDTC1 NCR3LG1 CLK4 UQCC2 SERTAD2 GRXCR2 VPS18 ARHGAP28 CA5A FBP2 LHX1 ZNRF4 ZSCAN1 AQP1 SEMA5A CCND2 NBEA PXDNL GZF1 CD4 ASCL2 RRM1 PJA2 ZNF530 BBS2 PYGO1 POMGNT2 ZNF518B APBB1IP WWP1 TMEM45B STK11 FLRT2 PPP1R35 SV2C TCAF1 ANKRD45 ZNF431 LUC7L2 CCND1 TBXT FZD9 PKD2L2 RHPN2 PLXND1 MOGAT3 MAS1L SCGB1D1 CYRIA KANK4 OR51B2 C18orf63 ZFP36 GKN1 HLA-DQB1 HOXB8 FAM234B GAL3ST1 PPFIA4 ELL2 OR6X1 NAPG ACKR2 SLC14A2 HOXB4 SLC4A5 PGBDF MMP20 HMX3 TP53AIP1 PDGFRL CELSR3 TF CLEC2L OR6C2 SLC25A26 EEF2 SKOR1 OLIG1 TNRC6B DBX1 PCDHB3 IL17RD FAF2 UBE2N OR1N1 STOX2 MDC1 CUEDC1 OR10C1 CIMAP1D SPACA1 LPIN1 KCNK1 CPXM2 PPP6R2 RPS6KL1 HYAL1 DEUP1 UQCRB CLRN2 CXCR5 BHLHE40 FIGLA SYNDIG1L TXLNB AKAP5 PCDHB5 SLC25A31 TMEM120A RGS14 SLC23A2 HIC1 TMEM200C COQ3 OR51F1 ATP5F1A MYF5 JTB HOXD8 KCNK18 KIAA1217 TRAM1L1 SCARA5 SHANK1 PYY ITLN2 BRINP2 GRM3 DSPP PDGFC NPW NOAZFP CORIN NR0B2 GLYATL1 OR52B6 TET3 PLA1A ST18 CABCOCO1 MIDEAS CYP2B6 SMIM14 ZNF569 DPPA2 MEX3D NCOA2 SH2D7 DYNLT5 ANKS6 LRAT ZGLP1 ARHGDIB CFAP107 SYT13 TIMP2 SPOPL ZNF609 FCER1G DCBLD2 SERPINA3 DNAJC5G KIAA2012 MT1A SERPINB7 ICMT OR4D5 MAPK4 DRAXIN PAX6 CCL1 KATNBL1 WBP1L DSCAM PPEF2 ART3 GAL3ST4 LSMEM2 FAM180A ZNF418 TPST2 LTC4S RHOB MINAR1 MRPS22 CHST1 RP1L1 CSPG5 CLDN3 MYPOP STX7 PCARE GOLGA7B ANKRD9
Column: 10238_2023_1053_MOESM12_ESM.xlsx-PZ14_Intersect_a_b-UCSC_RefGene_Name
Caption: Supplementary file12 (XLSX 1069 KB)

Paper: PMC10725404 (part 3 of 3)
